Paper: PMC9646969
Source: Rummagene, which extracts columns of genes from supplementary tables. Genes are given as human symbols even where the study used another organism, and not in the table's order.

Column: main.nxml--Degree
Caption: the top 10 DEGs were evaluated in the PPI network using 5 centrality methods (**Table 2**)  Top 10 genes evaluated in the protein-protein interaction network between strong eggshell strength (SES) or weak eggshell strength (WES)GeneGRB2CBLTFPIK3R1ARPC2GNB4FGF23STAMSOS1BDKRB1
Genes (10): ARPC2, CBL, GNB4, GRB2, ITSN1, PICALM, PIK3R1, PPP2CB, STAM, TF

Column: main.nxml--EcCentricity
Genes (10): ARPC2, CBL, GRB2, ITSN1, NECAP2, PICALM, PIK3R1, SOS1, STAM, TF

Column: main.nxml--MNC
Genes (10): CBL, CYFIP2, FCHO1, FGF23, GRB2, PIK3R1, SOS1, TF, WASF2, YES1

Column: main.nxml--Unnamed_6
Genes (10): AAK1, ARPC2, CBL, GRB2, ITSN1, NECAP2, PICALM, SNX18, STAM, TF

Column: main.nxml--Unnamed_8
Genes (10): ARPC2, BDKRB1, CBL, FGF23, GNB4, GRB2, PIK3R1, SOS1, STAM, TF

Column: mmc1.xlsx-Primer_sequence-Supplementary_Table_1_The_primers_sequences_of_9_selected_differentially_expressed_genes_and_1_reference_gene
Genes (9): ACE, ACP3, ADCY2, GAPDH, REG1A, RGS16, RHO, SLC7A11, TRPM8

Column: mmc3.xlsx-Sheet1-Unnamed_2
Genes (1451): A1CF, A2ML1, AAK1, AASS, ABAT, ABCA3, ABCB11, ABCB7, ABCB9, ABCD3, ABHD10, ABHD2, ABI1, ABI2, ABITRAM, ABL1, ABLIM1, ABR, ACACA, ACAP1, ACE, ACER3, ACIN1, ACKR4, ACLY, ACOT9, ACOX2, ACP3, ACSBG1, ACSL1, ACSM4, ACTG2, ACVR1B, ACVR1C, ACVR2A, ACVR2B, ADAM20, ADAMTS17, ADAMTS5, ADAMTSL5, ADARB1, ADAT1, ADCY2, ADGRG5, ADGRL3, ADH1A, ADI1, ADIPOR2, ADRB2, AFDN, AFF1, AGXT2, AKAP11, AKAP17A, AKT1, ALCAM, ALDH18A1, ALDH4A1, ALDH6A1, AMBRA1, AMH, AMMECR1, AMOTL1, AMY2A, ANAPC10, ANAPC15, ANGPT4, ANKFY1, ANKIB1, ANKLE1, ANKMY1, ANKRD10, ANKRD22, ANKRD39, ANKRD52, ANKS1A, ANKS3, ANTXR2, ANTXRL, AP2B1, AP3B1, APBB1, APELA, APH1A, APPL1, ARB2A, ARFGEF2, ARFGEF3, ARHGAP1, ARHGAP12, ARHGAP27, ARHGAP35, ARHGAP42, ARHGAP5, ARHGAP8, ARHGEF28, ARID3B, ARL3, ARL5A, ARPC2, ARPC5L, ARRDC3, ARRDC4, ARVCF, ASAH1, ASB9, ASCL3, ASH1L, ASNS, ASPH, ATF2, ATG13, ATG14, ATG7, ATP11C, ATP2A3, ATP2B4, ATP2C1, ATP6V0A4, ATP8A1, ATP9A, ATRN, ATXN1, ATXN10, B3GALNT1, B3GALT5, B3GAT2, B3GLCT, B3GNT4, B4GALT5, BACE1, BACE2, BACH1, BAG3, BAHD1, BASP1, BATF, BBOX1, BBS2, BBX, BCL2A1, BCL2L11, BCL9L, BDKRB1, BEND6, BHLHE41, BIN3, BLOC1S6, BLTP3A, BMPR1A, BOLA1, BOLA3, BOP1, BPIFB3, BPNT1, BRD2, BRD3, BRF1, BRICD5, BTBD7, BTBD9, C10orf88, C15orf62, C1QTNF12, C1R, C1orf167, C1orf232, C3, C3orf18, C5orf24, C6, C8A, C8B, CA5B, CAB39L, CABLES1, CABP2, CACFD1, CACNA1H, CACNA2D1, CACNB3, CALCRL, CAP2, CAPN1, CAPN13, CARF, CASKIN2, CASP14, CASP2, CASP8AP2, CASS4, CAVIN2, CBL, CBLB, CBX1, CBX6, CCDC141, CCDC15, CCDC50, CCDC71, CCDC73, CCDC85C, CCL5, CCM2, CCND1, CCNL1, CCNYL1, CCT7, CD36, CDC123, CDC42BPB, CDC42EP1, CDH23, CDHR2, CDIP1, CDK18, CDK19, CDK2AP2, CDKN2AIP, CDS2, CEBPB, CENATAC, CENPO, CEP170, CEP295, CEP63, CERS2, CETP, CFAP43, CFAP73, CGNL1, CHAMP1, CHCHD10, CHDH, CHEK1, CHMP1A, CHPF, CHRM2, CHRNA3, CHRNA6, CHST14, CHSY1, CIB3, CIDEA, CIMAP1A, CIMIP1, CIP2A, CIPC, CISH, CKLF, CLCA1, CLCN3, CLDN12, CLK1, CLK3, CLK4, CLMN, CLN5, CLOCK, CLPTM1, CLSTN3, CLYBL, CMIP, CMTR1, CMTR2, CNEP1R1, CNNM1, CNNM4, CNOT6L, CNPPD1, CNST, CNTD1, COG5, COL1A1, COL24A1, COL4A2, COL5A1, COL6A3, COL9A3, COQ8A, COX14, CPD, CPEB1, CPEB3, CPEB4, CPLX3, CPNE4, CPQ, CPT1A, CRAMP1, CRAT, CRBN, CREBRF, CREG1, CRIM1, CRK, CRPPA, CRYZL1, CSGALNACT1, CSK, CSNK1E, CSRNP1, CSRNP3, CTDP1, CTDSP1, CTIF, CTNNA1, CTNND1, CTSH, CUL4A, CUTC, CUX1, CYFIP2, CYP17A1, CYP1A1, CYP2C18, CYP2U1, CYP3A5, CYP7B1, DAAM2, DAB2IP, DAG1, DAO, DAPK2, DAZAP2, DBR1, DCAF11, DCDC2, DCP1A, DCP2, DCTN4, DCUN1D2, DDB1, DDC, DDX55, DDX6, DENND11, DENND2D, DENND3, DENND4A, DENND5B, DEXI, DGCR2, DGKD, DGKE, DGKQ, DHRS7, DHTKD1, DHX29, DHX8, DIAPH2, DICER1, DIO1, DIP2B, DIP2C, DLAT, DLC1, DMAP1, DMGDH, DMP1, DNAJA3, DNAJB4, DNAJC18, DNAJC2, DNAJC8, DNASE2B, DNM2, DOCK1, DOCK5, DOK2, DPH7, DPYD, DRC12, DSC1, DSG2, DTX4, DUSP16, DUSP21, DYNC2I2, DYNC2LI1, DYNLT2, DYRK1A, DZANK1, E2F3, EAF1, EDA, EDA2R, EDEM1, EDEM3, EEA1, EEF2KMT, EFEMP1, EFL1, EFNB1, EFNB2, EIF2AK1, EIF2B5, EIF3A, EIF4EBP3, ELK4, ELL2, ELMOD2, ELOVL2, ELOVL6, ENDOV, ENPEP, ENPP1, ENTPD5, EPAS1, EPB41, EPB41L5, EPC2, EPGN, EPHB2, EPN3, EPS15L1, EPS8, ERC1, ERCC4, ERCC5, ERLIN2, ERMP1, ERO1B, ESRRG, ESYT1, ESYT2, ETF1, ETV3, EVA1B, EVC, EVI5L, EXOC1, EXOC3L4, EXOC4, EXOC6B, EXOC7, EXOSC1, EXOSC3, EXT1, EXT2, FA2H, FAAP24, FADD, FAF1, FAM107A, FAM110B, FAM120A, FAM13A, FAM13B, FAM167B, FAM199X, FAM234A, FAM76A, FAM91A1, FANCE, FAR2, FASLG, FBN1, FBXL15, FBXL17, FBXL2, FBXL5, FBXO2, FBXO30, FBXO33, FCHO2, FCRL4, FEM1A, FEM1C, FGA, FGF23, FGG, FHIP2A, FIGN, FIS1, FKBP10, FKBP11, FLVCR1, FMNL2, FMO3, FN1, FNDC3B, FNDC4, FNIP1, FOLH1, FOS, FOXG1, FOXI1, FOXP1, FOXP4, FSD1L, FTO, FUBP1, FUBP3, FUNDC2, FURIN, FYCO1, FZD1, FZD4, FZD6, FZD9, FZR1, G6PC1, G6PC3, GABPB1, GABRA3, GABRQ, GALNT2, GALNT6, GAS2L1, GATA4, GATA5, GATAD2B, GATD1, GBE1, GCNA, GDA, GDAP1L1, GDPD1, GFRA3, GGA1, GGA3, GGH, GHR, GHRL, GIPC1, GIPC2, GJA1, GJB2, GJB6, GK2, GLCCI1, GLG1, GLMP, GLRX, GLYCTK, GNA13, GNAS, GNB3, GNB4, GOLM1, GOT2, GP1BB, GP5, GPD1, GPN2, GPR137C, GPR156, GPR176, GPR27, GPR50, GPRC5B, GPRIN3, GPT2, GPX3, GRAMD1B, GRB2, GRIN2C, GRK5, GRPEL2, GRTP1, GTPBP2, GTSF1, GUCY1A2, GUCY2C, GYS2, H1-10, H4C15, H6PD, HACD3, HADHA, HAO2, HCFC2, HDAC10, HDC, HDHD5, HDLBP, HECA, HEG1, HEPH, HESX1, HGS, HHLA2, HIPK1, HJV, HK3, HLF, HMGCS1, HNF4G, HNRNPA0, HOMER1, HOXA4, HPRT1, HPS6, HS3ST3A1, HS6ST2, HSD17B1, HSD3B1, HSF1, HSP90AA1, HSPB1, HSPB7, HSPB8, HSPBAP1, IARS1, IDE, IDH1, IFI6, IFIT5, IFNLR1, IFT172, IGDCC4, IGFALS, IGFBP5, IGFN1, IL12RB2, IL13RA2, IL15, IL18R1, IL1R1, IL22RA2, IL6ST, ILDR2, ILKAP, IMMP2L, IMPA2, INCENP, ING2, INHBA, INO80D, INPP4A, INSRR, IPMK, IPO7, IQSEC1, IQSEC3, IRF1, IRF2BPL, IRS1, IRS2, ISG20, ITCH, ITGA2B, ITGA3, ITGA6, ITGAV, ITGB1BP1, ITPKA, ITSN1, IYD, JAG1, JAK1, JAK2, JAKMIP1, JOSD1, JPH1, KALRN, KAZN, KBTBD12, KCNC3, KCNK1, KCNK5, KCNN3, KCNQ1, KCTD10, KCTD18, KCTD21, KCTD3, KDM1A, KDM6A, KDM7A, KHDRBS1, KIAA1549, KIAA2013, KIF13A, KIF16B, KIF1B, KIF3C, KIF5B, KIZ, KLF12, KLHL11, KLHL15, KLHL20, KLHL25, KLHL7, KPNA1, KRT7, LAMC1, LAMP5, LAMTOR2, LANCL3, LAPTM4B, LARP1, LATS2, LBP, LCK, LDB3, LDHA, LDLRAD3, LEMD2, LETMD1, LGI1, LGR4, LINGO1, LIPC, LMBRD2, LMF2, LMNA, LNX2, LONRF2, LOXL3, LPAR3, LPAR6, LPGAT1, LPIN1, LRCH3, LRFN1, LRFN3, LRIG1, LRP1, LRP6, LRRC15, LRRC58, LRRC8D, LRRCC1, LRRFIP1, LUC7L, LYPLA2, LYSMD4, LYVE1, LZTFL1, LZTS3, M6PR, MAB21L3, MAD1L1, MADD, MAF1, MAGI2, MAN1A1, MAN2A1, MANEA, MAP2K7, MAP3K1, MAP3K8, MAP4, MAP7D2, MAPK14, MAPK9, MAPKAPK2, MAST1, MAX, MBD4, MBNL3, MC5R, MCM4, MECR, MEF2C, MEIOB, MEIS2, METTL22, METTL27, MFN2, MFSD6, MGARP, MGAT4D, MGP, MGST2, MIB1, MICAL2, MICU2, MIDEAS, MIEF1, MIF, MIGA1, MIGA2, MINPP1, MIS18BP1, MISO1, MKNK2, MLLT3, MLX, MLXIP, MNAT1, MNS1, MOB3B, MOCS1, MOG, MPL, MPP4, MPZL1, MRC2, MROH1, MRPS12, MRPS16, MRTFA, MSH4, MSI1, MSL2, MSRB1, MSTO1, MT-ATP6, MT-ATP8, MT-CO1, MT-CO2, MT-CO3, MT-CYB, MT-ND1, MT-ND2, MT-ND3, MT-ND4, MT-ND4L, MT-ND5, MT-ND6, MTA2, MTHFD1L, MTMR4, MTTP, MX1, MYADML2, MYH9, MYO18B, MYO1D, MYRF, MZT2B, NAA15, NAA50, NAALADL2, NAB1, NBEAL1, NCEH1, NCF2, NCKAP1, NCOA3, NDST1, NDUFAF8, NECAP2, NECTIN1, NEDD9, NEK3, NFATC2, NFATC3, NFIB, NFKBID, NFX1, NFYB, NHERF4, NIM1K, NIPAL3, NIPAL4, NLRP1, NMNAT1, NNT, NOL9, NOLC1, NOM1, NOXO1, NPC1, NPTXR, NR2F6, NR3C1, NR5A2, NR6A1, NRP2, NSL1, NT5C3A, NT5M, NTAQ1, NTSR1, NUAK1, NUAK2, NUCLEOLIN, NUDCD1, NUDT15, NUP210, OASL, OBI1, OBSL1, OFD1, OGFOD3, OGT, ONECUT3, ORM1, OSBPL10, OSBPL11, OSBPL8, OTUD7B, OTULIN, OVCH2, OXSR1, P2RX6, P2RX7, P3H3, P4HA3, PABPC1L, PABPN1, PAN3, PANK3, PANX3, PAPLN, PAPSS1, PAQR9, PARD6B, PARG, PARP1, PARP8, PATJ, PATL2, PC, PCDH1, PCDHGC3, PCK2, PCOLCE, PCSK4, PCSK6, PCTP, PDCD11, PDCD2L, PDE12, PDE7A, PDF, PDGFA, PDK4, PDP2, PDPR, PDS5A, PDXK, PEAK1, PECAM1, PEX11A, PEX14, PEX19, PFKFB2, PFKFB3, PGAM5, PGAP6, PGC, PGLYRP2, PGM2, PHC3, PHETA2, PHF11, PHF20L1, PHLDA2, PHLPP1, PHOSPHO1, PHTF1, PHYH, PI4KB, PIAS3, PICALM, PIGF, PIGO, PIGR, PIGU, PIK3C2B, PIK3CG, PIK3IP1, PIK3R1, PIKFYVE, PIP4P2, PIPOX, PKD2, PLA2G12A, PLA2G15, PLA2R1, PLAGL2, PLCB1, PLCE1, PLD1, PLEKHA7, PLEKHN1, PLPP2, PLXNB2, PLXNB3, PMP22, PMS1, PNPLA2, POLK, POLR1A, POLR1F, POLR3A, POMT1, PPM1H, PPOX, PPP1CB, PPP1R10, PPP1R14B, PPP1R26, PPP2CB, PPP3CA, PREX1, PRICKLE2, PRKAG3, PRKCB, PRKCE, PRKN, PRMT7, PRMT8, PROS1, PROX1, PRPF31, PRR14L, PRRC2B, PRRT2, PRTFDC1, PRXL2C, PSAP, PSD2, PSEN1, PSKH1, PSMA1, PSMD5, PSTK, PTAR1, PTDSS2, PTGFRN, PTP4A3, PTPN1, PTPN21, PTPN22, PTPN3, PTPRJ, PTPRK, PTPRU, PUM1, PURA, PUS7, PWWP2A, QKI, QPCT, QPRT, QSOX2, RAB11FIP1, RAB25, RAB34, RABGAP1L, RABL2A, RAD21L1, RAD54L2, RANBP10, RAPGEF4, RAPH1, RASA4B, RASAL2, RASGRF1, RASL11A, RASL12, RASSF1, RAVER2, RBBP6, RBKS, RBM33, RBM38, RBM47, RBMS1, RBPJL, RC3H2, RCOR1, RDM1, RDX, REEP2, REG1A, RELL2, REPS2, RERE, RETREG1, RFK, RFT1, RFX7, RGS16, RGS8, RHO, RHOB, RHOG, RIF1, RIN2, RIPK4, RLIG1, RMND5A, RNF113B, RNF169, RNF170, RNF216, RNF26, RNF38, RNF8, RNPEPL1, ROCK1, RPRD1A, RPS27L, RPS6KA3, RPS6KA6, RSAD2, RTKN, RUBCN, RWDD2B, RYR3, S100A12, SAAL1, SARDH, SASH1, SAV1, SBF1, SBF2, SBNO2, SCAF8, SCFD2, SCG2, SCG5, SCLT1, SCML2, SCN3B, SDC1, SEC16A, SEC23A, SEC23IP, SECISBP2L, SEL1L, SEL1L3, SELENOF, SEPTIN2, SERPINC1, SERPINF1, SESN3, SETD1A, SETD7, SFI1, SFSWAP, SFT2D2, SFTPA1, SGO2, SGSM3, SH2B3, SH3BGRL2, SH3BP4, SH3PXD2B, SHC1, SHKBP1, SHMT1, SIK1, SIK3, SKI, SLAIN2, SLC12A3, SLC16A12, SLC16A5, SLC19A2, SLC1A1, SLC1A6, SLC22A5, SLC23A2, SLC25A11, SLC25A12, SLC25A29, SLC25A46, SLC25A47, SLC26A2, SLC26A5, SLC27A4, SLC2A2, SLC2A5, SLC2A9, SLC30A1, SLC30A10, SLC35D1, SLC35F2, SLC38A10, SLC38A4, SLC38A7, SLC38A9, SLC41A1, SLC44A2, SLC44A5, SLC49A4, SLC4A10, SLC5A11, SLC60A2, SLC67A2, SLC6A6, SLC7A1, SLC7A11, SLC9A7, SLC9A8, SLCO2A1, SLITRK2, SMAD1, SMARCA4, SMARCC1, SMARCD3, SMC4, SMG7, SMIM14, SMO, SMUG1, SMURF1, SMYD1, SNAP91, SNCAIP, SNX13, SNX18, SNX21, SNX8, SORD, SORT1, SOS1, SOWAHC, SOX6, SP3, SPDYA, SPECC1L, SPINK5, SPOPL, SPRED2, SPRY1, SPTBN1, SRBD1, SRD5A1, SREBF2, SREK1, SRPK1, SRSF11, SSBP4, SSTR1, ST3GAL6, STAG3, STAM, STARD13, STARD8, STAT2, STIL, STK25, STK38L, STK4, STKLD1, STOM, STRN, STX16, STX5, STXBP6, SUCNR1, SUGP2, SUPT7L, SUSD6, SUV39H1, SVIL, SYNDIG1L, SYNGR1, SYNRG, SYTL2, TAB2, TAL1, TAOK1, TARBP1, TBC1D14, TBC1D16, TBC1D20, TBC1D2B, TBC1D5, TBC1D8, TBC1D9B, TBL1XR1, TCF7L2, TCTN3, TDO2, TEAD1, TEF, TENT4B, TENT5B, TESK2, TET2, TEX2, TF, TFPI, TFPI2, TGFA, TGFBR1, THAP10, THAP7, THBS2, THRB, TIA1, TIMM13, TJAP1, TJP3, TLCD1, TLCD5, TLR7, TM2D1, TM2D3, TM4SF18, TMC2, TMEM100, TMEM127, TMEM168, TMEM184A, TMEM185A, TMEM231, TMEM248, TMEM41B, TMEM42, TMEM62, TMEM79, TMEM86A, TMEM87A, TMEM94, TMEM98, TMOD3, TMPPE, TMPRSS6, TMTC2, TMTC4, TNFAIP3, TNFRSF10B, TNFRSF11A, TNNI3K, TNNT1, TNPO1, TNRC6C, TOLLIP, TOMM70, TOP1, TOP3B, TOR1AIP2, TOR3A, TOR4A, TP53I3, TP53INP2, TPP2, TPST2, TRA2A, TRADD, TRAF2, TRAF6, TRAPPC9, TRIB1, TRIM25, TRIM63, TRPA1, TRPM5, TRPM8, TRPT1, TSHB, TSKU, TSPAN5, TSPOAP1, TSR3, TTBK1, TTC28, TTC32, TTC39B, TTC7A, TTI2, TTLL9, TTPA, TTYH3, TUBB, TUBB1, TUT4, TWIST2, TXNIP, TXNL1, TYW3, U2SURP, UACA, UAP1L1, UBA5, UBAP1, UBE3B, UBR1, UGGT1, ULK2, UNC13B, UNC13D, UPF1, USF1, USF3, USP10, USP21, USP36, USP40, USP5, USP53, USPL1, VASN, VAT1, VCL, VCPIP1, VPS37B, VRK2, VTN, VWA8, WAC, WAS, WASF2, WASHC4, WDR6, WDR7, WDSUB1, WDTC1, WIPI1, WWOX, XDH, XPOT, XRN1, XXYLT1, YAE1, YAP1, YBEY, YEATS4, YES1, YIPF6, YJU2B, YWHAE, ZBTB11, ZBTB14, ZBTB21, ZBTB33, ZBTB41, ZBTB44, ZBTB46, ZC2HC1A, ZC3H12A, ZC3H4, ZC3H7B, ZDHHC7, ZFAND1, ZFAND4, ZFAT, ZFHX4, ZFP36L1, ZFP36L2, ZFYVE9, ZHX1, ZHX2, ZHX3, ZMAT3, ZNF106, ZNF185, ZNF319, ZNF395, ZNF414, ZNF511, ZNF628, ZNF652, ZNF821, ZNHIT6, ZNRF2, ZNRF3, ZSWIM3, ZSWIM8
